Paper: PMC8153317
Gene lists read by software from the paper's tables and supplementary files (Rummagene). Names were converted to human gene symbols, whatever the organism studied; row order is not kept.

Column: microorganisms-09-01058.nxml--Human
Caption: in the Elongator complex, wybutosine tRNA modification by Tyw1, and translational termination (Tpa1) (see **Table 1**)  List of the iron-containing enzymes involved in translation in the yeast S. cerevisiae. Human homologs, functions, and references are indicatedABCE1DPH1DPH2L1/OVCA1DPH3DPH4DOHHTYW1A/RSAFD1OGFOD1
Genes (6): ABCE1 DNAJC24 DOHH DPH1 OGFOD1 DPH3
